Paper: PMC5048209
Gene lists read by software from the paper's tables and supplementary files (Rummagene). Names were converted to human gene symbols, whatever the organism studied; row order is not kept.

Column: tp2016171x3.xlsx-P_x_genes_snp_level_data_lt0_1-Gene_2
Caption: Click here for additional data file
Genes (31): BMP2K, ZNF345, TMEM98, ZNF383, SHB, PRRG2, KLC3, ERCC2, GRM1, PIK3R2, PCM1, ZNF611, USP6, MEIOC, KDM6B, ZNF99, ARHGAP35, PRR12, RDH8, KIAA0319, ZNF320, SYNRG, MYO9B, SRCIN1, ZNF594, UNC13A, WDR81, ITSN1, ZNF555, KLK10, SLC2A9
